Source: Rummagene, which extracts columns of genes from supplementary tables. Genes are given as human symbols even where the study used another organism, and not in the table's order.

Genes (8): ALK, BRAF, EGFR, ERBB2, KRAS, MET, RET, ROS1
Column: cancers-11-00866.nxml--Driver_Gene_Alteration_Case_Numbers

Paper: PMC6627826
